Paper: PMC8314042
Gene lists read by software from the paper's tables and supplementary files (Rummagene). Names were converted to human gene symbols, whatever the organism studied; row order is not kept.

Column: 1978434.f1.docx-0-Supplymentary_table_1_Twenty-four_differentially_expressed_genes
Caption: Supplementary Table 1: Twenty-four differentially expressed genes  Click here for additional data file
Genes (22): CLDN4 CHRND PHLDB2 SSTR5 NPPB IGF1R PRKG1 GDA MYOZ3 TBR1 SCGB3A1 ATP13A5 TMEFF2 FBXO41 EBF3 KRT86 TSPAN7 MC5R PCDHA2 PTGDS TRPV1 EPO
